Paper: PMC11839679
Gene lists read by software from the paper's tables and supplementary files (Rummagene). Names were converted to human gene symbols, whatever the organism studied; row order is not kept.

Column: fcell-13-1525073.nxml-TABLE_1-TRIM_protein_name
Genes (8): TRIM27 TRIM38 TRIM33 TRIM21 TRIM8 TRIM13 TRIM47 TRIM25

Column: fcell-13-1525073.nxml-TABLE_2-TRIM_protein_name
Genes (9): TRIM16 TRIM14 TRIM28 TRIM71 TRIM32 TRIM46 TRIM52 TRIM29 TRIM24

Column: fcell-13-1525073.nxml-TABLE_4-TRIM_protein
Genes (5): TRIM14 TRIM56 TRIM16 TRIM21 TRIM32

Column: fcell-13-1525073.nxml-TABLE_5-TRIM_protein
Genes (10): TRIM29 TRIM38 TRIM28 TRIM32 TRIM72 TRIM16 TRIM21 TRIM14 TRIM13 TRIM56
